Gene lists read by software from the paper's tables and supplementary files (Rummagene). Names were converted to human gene symbols, whatever the organism studied; row order is not kept.

Genes (39): ABCC8 ACY1 ADA AGL ALDH3A2 AMN ATP7B CASR CBS CFI CREBBP CUL4B CYB5R3 DES DMD DSG1 EXT1 F8 GBE1 GNRHR HMBS IKBKG ITGA2B LAMA2 LAMC2 MCOLN1 MLH1 MTTP NT5C3A PEX3 PHYH PNPO PSEN1 PTEN RHAG SPTA1 TG WRN XPC
Column: 1471-2164-9-13-S2.txt--gene
Caption: in splice sites (from -3 to +6 for donor sites and from -15 to +**2**)  Additional file 2List of skipped exons (S-exons) with mutations in acceptor sites. List of skipped exons (S-exons) with mutated acceptor sites: gene name, ordinal number of the skipped exon in the gene, exon sequence  Click here for file

Genes (63): ABCC2 ACADSB ACADVL AGA ALDH5A1 AQP3 ATM ATP2C1 ATP7A BSCL2 BTK CFTR COLQ CPO CYBA CYP17A1 CYP27A1 DES DMD DPYD ELP1 ENAM ENG EXT2 F7 FANCB FANCC FECH FGG GCH1 GHR HADHA HSPG2 ITGB3 LAMA2 LEPR MOCS1 MTMR2 MYBPC3 MYH11 NEU1 PAH PAX6 PCCA PEX10 PEX16 PFKM PHKA1 PHKA2 PKD1 PLP1 PRKAR1A PTGIS PTH RB1 RHAG SDHC SERPINA7 SLC25A13 SMARCB1 TSHB USH1C WRN
Column: 1471-2164-9-13-S1.txt--gene
Caption: single-nucleotide substitutions in splice sites (from -3 to +6 for donor sites and from -**1**)  Additional file 1List of skipped exons (S-exons) with mutations in donor sites. List of skipped exons (S-exons) with mutated donor sites: gene name, ordinal number of the skipped exon in the gene, exon sequence  Click here for file

Paper: PMC2234086
